Paper: PMC8610417
Source: Rummagene, which extracts columns of genes from supplementary tables. Genes are given as human symbols even where the study used another organism, and not in the table's order.

Column: elife-70385-supp4.xlsx-untitled_csv-Gene_Symbol
Caption: genes and assayed for reduced EdU incorporation that would phenocopy MIR211-5p or MIR328-3p expression (**Supplementary file 4**)  Results from siRNA screen for EdU incorporation performed in primary melanocytes.Mean and standard deviation of triplicate screens shown for each gene. Column D indicates the microRNA predicted to targeted the gene
Genes (115): ARL6IP1, SLC43A1, GBA1, M6PR, CAMK1, PIK3CB, POLA1, EPHA5, MAPKAPK2, SEC24D, NFATC3, SFMBT2, CORO1C, RHOT1, ZCCHC24, FMNL3, SMIM13, TAF5L, MRPL17, SLC43A3, PEF1, MAN1C1, SORT1, LRP8, ITGA11, NFAT5, FUBP3, BDNF, SERINC3, STT3A, DDI2, AP2A2, LAMP1, SFXN2, PPTC7, UBFD1, ARHGAP10, AKAP1, HELLS, KANSL2, YWHAZ, GCNT2, KHDRBS3, MAP3K3, NF2, MRPS17, G3BP1, HGSNAT, GPR3, SGPL1, ZC3H7B, MTCL2, ELOVL6, SKI, CTH, TPRG1L, ATOSB, TESK2, H2AX, SMCO4, TMT1A, NDRG3, ESYT2, KLHL11, SMIM10, EZR, DCAF16, EIF4EBP1, JARID2, TMEM218, PHF19, MFSD2A, TGFBR1, TGFBRAP1, CCSER1, BIN1, COX5A, PIM1, SSRP1, AFAP1, YARS1, ARHGEF2, PTPN9, FAM168B, SDHD, DRG1, LRRC8C, CCNY, GMEB1, PITHD1, ZDHHC14, LRRC59, THBS2, GUCD1, SLC2A1, AURKB, SOX11, GAPVD1, PTGR3, UBE2J1, TNIK, ANGPTL2, CTNNBIP1, HYCC1, SOWAHC, CPOX, UBA6, ZFP91, RRM2, WASF2, GMPS, AP1S1, SLC16A6, DR1, SLC37A3
